Gene lists read by software from the paper's tables and supplementary files (Rummagene). Names were converted to human gene symbols, whatever the organism studied; row order is not kept.

Genes (36): AOAH ARHGAP24 CALHM6 CD38 CFB CP CPD CXCL10 DDX60 EBI3 EVA1B F11R FPR1 FPR2 GBP6 GNGT2 GPR18 HERC6 HP IFI44 IFIT1 IFIT2 ISG15 ITGAL MARCO MSRB1 MX1 NFKBIZ PSTPIP2 PYHIN1 RIGI RSAD2 STAT1 STAT2 TUBA4A XAF1
Column: jciinsight-8-173144-s251.xlsx-Distinct_M1_up_J-query
Caption: Supplemental table 4

Genes (16): ASCL1 CD200 CD38 CXCL3 CXCL9 IL12B IL1A IL1B IL6 LCN2 PLPP1 PTGES PTGS2 SERPINB2 SLC7A2 TRAF1
Column: jciinsight-8-173144-s251.xlsx-M1_up_J-query
Caption: Supplemental table 4

Genes (14): AQP9 ARG1 CCL17 CCL22 CDH1 CH25H FLT1 IL4I1 ITGB3 MCF2L PDCD1LG2 SLC7A2 SOCS2 TMEM26
Column: jciinsight-8-173144-s251.xlsx-M2_up_J-query
Caption: Supplemental table 4

Genes (29): ACTN1 AMZ1 ATP6V0A1 ATP6V0D2 BCAR3 CD83 CHST7 CLEC10A CLEC7A EGR2 EMP2 GNB4 HACD1 LMNA MATK MMP12 MMP9 MRC1 MYC OLFM1 P2RY1 PTGS1 RHOJ SOCS6 TANC2 TFEC TIAM1 TMEM158 VWF
Column: jciinsight-8-173144-s251.xlsx-Distinct_M2_up_J-query
Caption: Supplemental table 4

Genes (70): AARS1 ADHFE1 ADORA2B ALAS1 ALDH1B1 AQP9 ATF4 BHLHE40 BTBD19 CAV1 CCL22 CCL8 CD40 CH25H CLN5 CSF2RB CST7 DUSP4 F10 FCGR2B FMNL2 GLIPR2 GPC1 HIVEP3 HSPH1 IER3 IFRD1 IL36R IL4I1 ITGB8 JAK2 KLF4 KLF7 MALT1 MMP13 MTHFD2 NFIL3 NFKBIE NR1I4 OLR1 PDE4B PHLDA1 PIM1 PIM3 PLA2G4A PLEKHG1 PLK3 PLPP1 PMEPA1 PTGER2 PTGIR RASGRP1 RCL1 RNF19B SCD5 SERPINB2 SLAMF1 SLC2A1 SLC7A11 SLC7A2 SLCO4A1 SMURF1 SOAT2 SOCS1 ST3GAL1 ST7 SYT7 TIMP1 TRIB3 UPP1
Column: jciinsight-8-173144-s251.xlsx-Increase_M1_M2_J-query
Caption: Supplemental table 4

Genes (10): ALDH1A2 ARID4A CRYAB EGR1 ETS1 PCK1 RARA RARB SLC20A1 TGM2
Column: jciinsight-8-173144-s249.xlsx-PTECs-Symbol; jciinsight-8-173144-s249.xlsx-Interstital_cells-Symbol
Caption: Supplemental table 2

Genes (10): ALDH1A2 ARID4A CD38 CRYAB ETS1 IL2RA PCK1 RARA SLC20A1 TGM2
Column: jciinsight-8-173144-s249.xlsx-Leukocytes-Symbol
Caption: Supplemental table 2

Genes (11): ALDH1A2 ARID4A CRYAB EGR1 ETS1 PCK1 RARA RARB RARG SLC20A1 TGM2
Column: jciinsight-8-173144-s249.xlsx-TAL-Symbol
Caption: Supplemental table 2

Genes (13): ALDH1A2 ALDH1A3 ARID4A CRABP2 CRYAB EGR1 ETS1 PCK1 RARA RARB RARG SLC20A1 TGM2
Column: jciinsight-8-173144-s249.xlsx-CD-principal_cells-Symbol
Caption: Supplemental table 2

Genes (12): ARID4A CD38 CRYAB CYP26B1 EGR1 ETS1 PCK1 RARA RARB RARG SLC20A1 TGM2
Column: jciinsight-8-173144-s249.xlsx-Endothelial_cells-Symbol
Caption: Supplemental table 2

Genes (29): ADH1C ALDH1A2 ALDH1A3 ARID4A CD38 CDX1 CEBPE CRABP2 CRYAB CYP26B1 DRD2 EGR1 ETS1 FOXA1 HOXA1 HOXA4 HOXB1 HOXB4 HOXD4 HSD17B1 IL2RA PCK1 RARA RARB RARG SFTPB SLC20A1 TGM2 UCP1
Column: jciinsight-8-173144-s249.xlsx-Whole_kidney_Bulk-Symbol
Caption: Supplemental table 2

Genes (27): ADH1C ARID4A CD38 CDX1 CEBPE CRABP2 CRYAB DRD2 EGR1 ETS1 FOXA1 H1-0 HOXA1 HOXA4 HOXB1 HOXB4 HOXD4 HSD17B1 IL2RA PCK1 RARA RARB RARG SFTPB SLC20A1 TGM2 UCP1
Column: jciinsight-8-173144-s248.xlsx-A_RA_targets-gene_symbol; jciinsight-8-173144-s248.xlsx-A_RA_targets-HGNC
Caption: Supplemental table 1

Paper: PMC10619506
